Paper: PMC7469093
Source: Rummagene, which extracts columns of genes from supplementary tables. Genes are given as human symbols even where the study used another organism, and not in the table's order.

Column: 12886_2020_Article_1567.nxml--Gene
Caption: The variants detected are presented in Table 2 and Table **3**  Detected variants in familial casesLRTCRYGCCRYGDBCORCRYAABMP4p.Ser209Trp|p.S209WOPA3GJA8PAX6CYP1B1p.Thr2520Met|p.T2520MWFS1
Genes (10): PAX6, BCOR, CRYGD, CRYGC, CRYAA, CYP1B1, OPA3, WFS1, GJA8, BMP4
